Paper: PMC12696689
Source: Rummagene, which extracts columns of genes from supplementary tables. Genes are given as human symbols even where the study used another organism, and not in the table's order.

Column: RA-015-D5RA04875C.nxml-Table_2-Target_name
Genes (10): AKT1 BCL2 EGFR ESR1 HSP90AA1 JUN MAPK3 STAT3 TNF TP53
